Paper: PMC8378947
Gene lists read by software from the paper's tables and supplementary files (Rummagene). Names were converted to human gene symbols, whatever the organism studied; row order is not kept.

Column: ECAM2021-9951491.nxml--Gene_names
Caption: identified. Four proteins were highly expressed, whereas seven were suppressed in the placebo group (**Table 2**)  Identification of differentially expressed proteins in follicular fluids of the EZTG group and placebo groupRBP4FCGR3AIGFBP-6IGFBP-3TIMP-1TGFBITNFRSF1AIGFALSGTF3C1CCDC112POLE
Genes (11): CCDC112, FCGR3A, POLE, IGFBP6, IGFBP3, TNFRSF1A, IGFALS, TGFBI, TIMP1, GTF3C1, RBP4
